Paper: PMC10711013
Gene lists read by software from the paper's tables and supplementary files (Rummagene). Names were converted to human gene symbols, whatever the organism studied; row order is not kept.

Column: 41598_2023_48153_MOESM1_ESM.xlsx-Supplementary_table_1-Genes
Caption: Supplementary Information
Genes (60): ABCB1 ARID1A ATM ATR BARD1 BLM BRCA1 BRCA2 BRIP1 CDK12 CHAF1A CHD4 CHEK1 CHEK2 CTC1 DMC1 E2F7 ERCC1 ERCC2 ERCC5 EZH2 FANCD2 GPBP1 HELB HLTF KMT2C MAD2L2 MRE11 MUS81 NBN PALB2 PARG PARP1 PARP2 PAXIP1 PRKDC RAD50 RAD51 RAD51B RAD51C RAD51D RAD52 RBBP8 RIF1 RPA1 SHLD1 SHLD2 SHLD3 SLFN11 SMARCAL1 STN1 TEN1 TP53 TP53BP1 XRCC2 XRCC3 XRCC4 XRCC5 XRCC6 ZRANB3

Column: 41598_2023_48153_MOESM1_ESM.xlsx-Supplementary_table_1-Alias
Caption: Supplementary Information
Genes (10): DCLRE1C KMT2C KMT2D MAD2L2 MRE11 PAXIP1 SEM1 SHLD2 SHLD3 STN1

Column: 41598_2023_Article_48153.nxml--Gene
Caption: we examined mutations in other genes for potential mechanisms of resistance. We manually reviewed **2**  Mutations considered as potential resistance mechanismsARID1ACHEK2XRCC3SHLD2TP53BP1
Genes (5): ARID1A CHEK2 SHLD2 TP53BP1 XRCC3
